Paper: PMC6724529
Source: Rummagene, which extracts columns of genes from supplementary tables. Genes are given as human symbols even where the study used another organism, and not in the table's order.

Column: v1.xml-Table_1-TRP; v1.xml-Table_2-TRP
Genes (11): TRPC1, TRPV1, TRPC5, PKD1, TRPA1, TRPV4, TRPM2, TRPV3, TRPC4, TRPC3, TRPC6
